Paper: PMC4287105
Source: Rummagene, which extracts columns of genes from supplementary tables. Genes are given as human symbols even where the study used another organism, and not in the table's order.

Column: 12864_2014_6780_MOESM6_ESM.xlsx-network-ADDITIONAL_FILE_6
Caption: bridge along the shortest path between two other genes. A relevance network between the 1,51**6**  Additional file 6: Features of genes in the relevance network '.xlsx’ file. Gene names, probe name, degree, betweenness centrality and community of genes in the relevance network. (XLSX 17 KB)
Genes (75): ACADS, ADAMTS9, AIFM1, ANXA2, APOO, ARHGAP11A, ASPM, BASP1, CDK6, CENPF, CKS2, COL1A1, COL1A2, COL20A1, COL21A1, COL3A1, COL5A2, COQ4, CPT1B, DCLK1, DCN, ECI1, EMILIN1, EZH2, FAP, FSTL1, FXR2, FYN, HDHD5, IL18, KIF4A, KIFC1, LIMA1, LPIN2, MAGED1, MAGED2, MARCKSL1, MATN2, MDH1, MDK, MEST, MTMR7, MYBL2, NDUFS1, NUSAP1, OGN, OXA1L, PDHA1, PDIA6, PIMREG, POSTN, PTMA, S100A11, SCT, SGCE, SGO1, SOX4, SPC24, SPC25, SPG21, STMN1, TACC3, TCF19, TGFB3, TMEM132A, TMEM52, TNNT2, TOP2A, TRIP4, TRNP1, VCAN, VDAC1, VIM, YWHAQ, ZNF644

Column: 12864_2014_6780_MOESM8_ESM.xlsx-Sheet1-ADDITIONAL_FILE_8
Caption: unique annotated genes (641 probes identified) were influenced by the paternal genotype (Additional files **8**)  Additional file 8: Complete list of differentially expressed probes impacted by maternal genome '.xlsx’ file. Features of 164 DEPs using model (3) (Gene symbol, gene name, probe name, p-value and Sus scrofa chromosome localization). P-value, Bonferroni and FDR were obtained by a F-type test comparing the complete model (3) and the reduced model without interaction between gestational age and maternal genotype. (XLSX 37 KB)
Genes (93): ABCB7, ACOT9, ACVR1B, ADH4, ARF1, ARG2, ASPSCR1, BGLAP, CAVIN2, CDC42, CDCA3, CDR2L, CLDN11, CREM, CTSK, CXCL12, DDX17, DHRS4, DNPEP, DPP4, ENPEP, ERCC1, ESPL1, ETS1, FRZB, GBP1, GBP3, GSTM3, HELLS, HIGD1B, HLX, HMGN1, HMGN5, IL1RAPL2, ITM2A, ITPRIP, JAM2, KCNA5, KCNC4, KDM1B, KDR, KIFC1, KPNA2, LACTB2, LIMA1, LPAR4, LRP4, MAGED2, MAP3K5, MCAM, MDK, MT-ND2, MYBL2, NCAM1, NR4A3, NUSAP1, OSTF1, PAPSS2, PCDH18, PHGR1, PIMREG, PLP2, PLPPR5, PPP1R14C, RAD51, RAP1A, RAP2A, RNF182, SAMD14, SCG3, SERPINA7, SGO1, SOX4, SPARC, SPC24, STMN1, TACC3, TCEAL1, TCF19, TICAM1, TNNT3, TOP2A, TPM4, TRIP4, TRNP1, TTN, UBE2C, UCKL1, UGP2, VCAN, VEGFC, ZNF467, ZNF839

Column: 12864_2014_6780_MOESM1_ESM.xlsx-Sheet1-ADDITIONAL_FILE_1
Caption: The list of **1**  Additional file 1: Complete list of differentially expressed probes of sub-model 1 '.xlsx’ file. Features of 2000 genes of sub-model 1 (Gene symbol, gene name, probe name, p-value and log2-fold change (d110/d90)). P-value, Bonferroni and FDR were obtained by a F-type test comparing the complete model (1) and the reduced model y=μ+S+ε. (XLSX 228 KB)
Genes (414): AAGAB, ABCB7, ACACB, ACADS, ACAT1, ACO1, ACOT9, ACTA1, ACTA2, ACTB, ADAMTS1, ADCY4, ADIPOR2, AGT, AIFM1, ANPEP, ANXA8, AOC3, APOO, APOOL, ARG2, ART3, ASB11, ASCL2, ATF5, ATP1A2, ATP1B4, ATP2A1, ATP2A2, ATP5F1B, ATP5PO, BAIAP2, BCAT2, BCL2, BEST3, BLVRB, BZW2, C5, C8G, C8orf82, CALCA, CALM3, CAMK2G, CAMLG, CAPN3, CAPN7, CAPZB, CCL25, CCL26, CCNG1, CD36, CD5L, CDK5RAP1, CEND1, CEP55, CHGA, CHIA, CHRNE, CHST8, CISD1, CKM, CLEC18A, CLIC5, CNTN3, COMT, COQ10A, COQ7, COX5B, COX6C, CPED1, CPS1, CPT1B, CRAT, CREB3L4, CRHR2, CRYZ, CS, CSN1S1, CSN2, CSRP3, CUL3, CYFIP2, DAPK2, DBNDD2, DCAF11, DCBLD1, DCUN1D1, DDR1, DENND2B, DESI1, DHRS11, DHRS4, DLD, DLEC1, DMAC2L, DNAJA4, DNPEP, DOCK4, DOCK5, EHHADH, EIF2S2, EMC9, ENDOG, ENGASE, ENPEP, EPAS1, EPB42, EPC2, ESR1, F8A1, FAF1, FAM162B, FAM53B, FBP2, FBXO40, FDFT1, FGGY, FHIT, FKBP5, FLAD1, FMO1, FMO4, FOXO1, FOXO3, FXR2, GAL3ST1, GALP, GAS6, GHITM, GK, GLUD1, GOT2, GPD1, GPD2, GPI, GPT, GPX1, GPX3, GZMM, H2AC1, H2BC15, HDHD5, HDLBP, HIGD1B, HMCES, HSF2, HSPA1A, HSPA1B, HSPA9, HTR6, IARS1, IGSF22, IL12RB2, IL13RA1, IL17A, INPP5B, INTS14, IPO13, IRAK1, ITIH4, IVNS1ABP, IYD, JTB, KATNB1, KCNAB1, KCNC4, KCNG2, KLC2, KMT5A, KPNA1, KRT5, KYAT3, LACTB, LACTB2, LAS1L, LDHA, LGALS3, LHX2, LMBR1, LPL, LRP5, MACROH2A1, MAGIX, MAL, MAOB, MASP1, MB, MBNL2, MCEE, MDH1, ME3, METTL23, MGST3, MITF, MMP11, MMP3, MMUT, MOCS1, MORC4, MPC2, MPP1, MRPL37, MRPL42, MRPS12, MRPS2, MSL2, MT-ATP6, MT-CO2, MT-CO3, MT-CYB, MT-ND1, MT-ND2, MT-ND3, MT-ND4, MT-ND4L, MT-ND5, MT-ND6, MTFP1, MTMR7, MTRES1, MTRF1, MYBPC2, MYL6B, MYOC, MYOM1, MYOM2, MYPN, N4BP2L1, NABP1, NCEH1, NDP, NDUFA12, NDUFA3, NDUFA6, NDUFB5, NDUFS1, NID1, NIFK, NIT1, NKAIN1, NMNAT3, NMRAL1, NNT, NOTCH4, NRG4, NT5DC1, NTRK3, NUBPL, NUP85, OARD1, OGFOD3, OGG1, OSBP2, OXCT1, OXTR, PALMD, PAPOLA, PAQR9, PAX3, PAX7, PCDH10, PCK2, PDE4A, PDGFRB, PDHA1, PDRG1, PDXK, PEMT, PFDN4, PGK1, PHGDH, PHGR1, PHKA1, PHKB, PICK1, PINX1, PKIB, PLAAT1, PLAT, PLN, PLP2, PMPCB, PNO1, POLH, PPA1, PPARGC1A, PPM1J, PPP1CC, PPP1R14C, PPTC7, PRDX2, PRDX6, PRKG1, PRKN, PRR15, PSMA3, PTGDS, PTGES2, PYGL, PYGM, QTGAL, RAB1B, RAB3A, RABGGTA, RADIL, RAP1A, RASA4, RCOR3, RHOQ, RNF207, RNF34, RTN4IP1, RUFY2, S100A2, SAMD14, SAMHD1, SATB1, SEC22A, SELENBP1, SEPTIN1, SERPINB6, SH2B3, SH2D2A, SH3BP5, SIT1, SLC1A3, SLC22A16, SLC25A12, SLC25A19, SLC25A20, SLC25A3, SLC25A33, SLC25A37, SLC25A5, SLC27A1, SLC2A12, SLC30A2, SLC38A4, SLC3A2, SLC41A1, SLC46A3, SLC7A1, SLC7A7, SLC9A2, SORD, SOS2, SP7, SPG7, SPHK1, SPI1, SPON1, ST6GALNAC2, STC2, STEAP3, STEAP4, STOM, STRN3, STUB1, STX18, STXBP2, SUSD5, SVIL, SYTL3, TAF11, TAS1R3, TATDN1, TBR1, TBX3, TENM1, TFRC, TG, TICAM1, TIE1, TLCD4, TMBIM1, TMEFF1, TMEM184A, TNKS2, TNN, TNNT1, TNNT3, TNS2, TOB1, TOMM20, TOMM70, TPM1, TPM3, TRNP1, TTC39A, TTI1, TTN, TUBA4A, TUBA8, TXNRD2, UAP1, UBXN8, UGP2, UPK3A, UQCRFS1, URAD, USF2, UVRAG, VAV3, VDAC1, VDAC2, VTI1B, WFIKKN2, YARS1, ZIC2, ZNF354A, ZNF385D, ZNF503, ZNF644, ZRANB2

Column: 12864_2014_6780_MOESM1_ESM.xlsx-Sheet1-Unnamed_8
Genes (493): ABI3BP, ABR, ACTC1, ADA, ADA2, ADAMTS9, ADAMTSL3, ADH5, ADIRF, ADPGK, AEBP2, AFAP1L2, AKAP11, ALCAM, ALDH2, ALG8, ANGPTL1, ANXA2, ANXA5, AQP3, ARF4, ARHGAP11A, ARL2BP, ARL3, ASPM, ATP8B1, ATXN3, B2M, B4GALNT1, BAHD1, BASP1, BBLN, BGN, BNIP1, C1QTNF6, C1orf198, CACNA1C, CADM1, CAMK2N1, CAMTA1, CAPN10, CARS2, CAVIN2, CBR1, CCBE1, CCL21, CCL22, CD4, CD81, CD9, CDC50B, CDH11, CDH12, CDH13, CDK2, CDK6, CDK7, CDK9, CDKN2A, CDKN2B, CDR2L, CELF1, CENPF, CERS2, CFAP95, CHMP2A, CHRD, CHRM1, CHST10, CIB2, CIT, CITED1, CKB, CKS2, CLCN5, CLDN10, CLDN11, CLDN4, CLDN5, CLDN6, CLK2, COL12A1, COL14A1, COL15A1, COL16A1, COL17A1, COL1A1, COL1A2, COL20A1, COL21A1, COL3A1, COL4A1, COL5A2, COL6A3, COL7A1, COLGALT1, COMMD7, COXFA4L3, CPE, CPED1, CREM, CRLF2, CSPG4, CSTB, CSTF2, CTNNA3, CTNNBIP1, CTNND1, CTSB, CTSH, CTSK, CUL7, CXCL12, CXCL13, CXCL14, CYP20A1, DBF4, DCLK1, DCN, DDOST, DEGS1, DEPDC1B, DEPDC5, DGCR6, DIAPH2, DIPK1A, DLC1, DLK1, DMBT1, DNAJC9, DNAL4, DNMT1, DPP4, DTX1, DUOXA2, DUT, DYNC2H1, DYNLL1, EEF1A1, EGFR, EMILIN1, EMILIN2, ENC1, ERICH4, ETS1, EXT2, EZR, FABP5, FABP7, FAM162B, FAM184A, FAM89A, FAP, FBLN7, FBN1, FCN3, FGF7, FGFR1, FGFR4, FKBP10, FLNA, FLRT2, FNBP1, FNDC1, FNDC3B, FRMD4B, FRZB, FST, FSTL1, FUS, FUT1, FYN, GABARAP, GANAB, GBP1, GBP3, GCHFR, GDF11, GFOD2, GFPT1, GFPT2, GFRA1, GLT8D1, GNAI3, GNAS, GNAT1, GOLGA5, GPC3, GPD1, GPRASP2, GPSM1, GSTM1, GSTM3, GUCY1B1, HCLS1, HEBP1, HEBP2, HES6, HEY2, HJURP, HK1, HMGB2, HMGN1, HMGN2, HSP90B1, HSPA13, HSPB2, IFT122, IFT57, IGF1, IGF2, IGF2R, IGFBP5, IGFBP6, IGSF1, IL18, IL1RAPL2, INKA2, INPP5F, INS-IGF2, IQSEC2, IRF1, ITGA9, ITGB1, ITGB3, ITM2A, ITM2C, ITPR1, JAG1, JUP, KCNA5, KCNJ8, KCTD15, KDELR2, KDR, KIAA0753, KIF4A, KIFC1, KLF3, KLHDC8B, KPNA2, KRT19, LAMA4, LAMB2, LCORL, LGMN, LIMA1, LITAF, LOXL2, LPAR4, LPIN2, LRRC71, LSAMP, LUM, MAFG, MAGED1, MAGED2, MAGEL2, MAP7, MARCKSL1, MATN2, MBD4, MDK, MEGF10, MESD, MEST, MFAP4, MFAP5, MGP, MIA, MLEC, MORC4, MOS, MOXD1, MPHOSPH9, MSANTD4, MTCH1, MVP, MYBL2, MYH3, MYH6, MYLK, NAB2, NAP1L5, NAT1, NCAM1, NES, NFATC4, NICOL1, NIPSNAP1, NLGN3, NPR3, NPY1R, NR3C1, NUP160, NUP188, NUP85, NUSAP1, NXPH2, ODC1, OGN, ORMDL1, OS9, OSBPL10, P4HA3, PAK1, PARVG, PBX3, PCDH18, PCNX4, PCP4, PDCD1, PDIA3, PEG10, PGD, PHGDH, PHLDB1, PIEZO1, PIK3R3, PIMREG, PKIA, PLAGL1, PLPPR5, PLXDC1, PMEPA1, POC1B, POFUT1, POGLUT1, POLA2, POSTN, PPIH, PPM1F, PPP2R2B, PRC1, PRELID1, PRPS2, PSIP1, PSMB10, PSPH, PTGFRN, PTGS1, PTMA, PTN, PTPDC1, PTPRF, PTPRJ, RAB22A, RAB3IP, RAB8B, RAC2, RAP1GDS1, RAP2A, RAP2B, RASGRP3, RBM10, RBM15B, RBP2, RBP4, RBP5, RGS2, RHOQ, RNASEH2B, RNF111, RNF182, RNF32, RPL11, RPL23, RPL26L1, RPL31, RPL32, RPL3L, RPL6, RPL7, RPS19BP1, RPS20, RPS23, RPS27A, RPS3, RTL8C, RYBP, S100A11, S100A16, S100A4, SAMD12, SCN3A, SCT, SDC2, SEC23A, SEC61B, SEMA4D, SERPINA7, SERPING1, SERPINH1, SERPINI1, SFI1, SGCE, SGO1, SGO2, SH2B3, SHC1, SLBP, SLC25A53, SLC30A7, SLC34A3, SLC35B3, SLC35F3, SLC5A10, SLCO2B1, SLCO3A1, SLIT3, SMAD2, SMPD3, SNAPC5, SNX1, SNX27, SOAT1, SOX4, SPARC, SPC24, SPC25, SRI, SRPX, SRSF9, SS18, SSR2, ST6GALNAC6, STMN1, STMN2, SULF2, SULT1A1, SULT2A1, SUMO2, SYDE1, TACC3, TANC2, TCEA1, TCEAL5, TCF12, TCF19, TENM4, TES, TGFB3, THBS3, TIMP1, TJAP1, TJP2, TMED3, TMEM132A, TMEM138, TMEM200A, TMEM216, TMEM87A, TMEM9, TMOD2, TNFRSF1A, TNNT2, TNNT3, TNXB, TOP2A, TOX, TPBG, TRAFD1, TRIP4, TRIP6, TSLIG3C, TSPAN2, TSPAN33, TSPAN7, TSPO, TTF2, TTYH2, TUBA3E, TUBE1, TYRO3, UBE2I, UNC13A, VCAN, VEGFC, VIM, VMA12, WNT2B, XPO5, XYLB, YPEL1, YWHAB, YWHAQ, ZC3H14, ZDHHC16, ZHX1, ZNF106, ZNF347, ZNF467, ZP2

Column: 12864_2014_6780_MOESM11_ESM.xlsx-qPCR-ADDITIONAL_FILE_11
Caption: into account intron-exon organization using Primer3 software (http://frodo.wi.mit.edu/primer3/). Sequences are available in Additional file **11**  Additional file 11: Features of genes tested by real time RT-PCR '.xlsx’ file. Gene names, description and primer (up and down) of the 10 genes tested by real time RT-PCR. (XLSX 13 KB)
Genes (10): ARG2, DLK1, DUT, GBP1, GPD1, IL1RAPL2, PHKA1, RASGRP3, SLC38A4, SPG7

Column: 12864_2014_6780_MOESM9_ESM.xlsx-Sheet1-ADDITIONAL_FILE_9
Caption: genes (641 probes identified) were influenced by the paternal genotype (Additional files 8 and **9**)  Additional file 9: Complete list of differentially expressed probes impacted by paternal genome '.xlsx’ file. Features of 641 DEPs using model (3) (Gene symbol, gene name, probe name, p-value and Sus scrofa chromosome localization). P-value, Bonferroni and FDR were obtained by a F-type test comparing the complete model (3) and the reduced model without interaction between gestational age and paternal genotype. (XLSX 73 KB)
Genes (320): AARS1, ABI3BP, ACO1, ACTC1, ADAT3, ADIPOR2, AKR7A2, ALDH2, AMN1, ANXA8, APCDD1, ARG2, ARHGAP12, ARVCF, ASB11, ASCL2, ASNS, BAIAP2, BCL9, BFAR, BIN3, C8G, CACNB1, CALM3, CAMK2G, CAMLG, CBR1, CCN2, CCNG1, CD247, CD36, CD40LG, CD5L, CDH11, CDK2, CDK5RAP1, CDK9, CDKN2A, CELF1, CHRD, CIB2, CISD1, CITED1, CLCN5, COL16A1, COL1A1, COL1A2, COL20A1, COL3A1, COL4A1, COL6A3, COL7A1, COMMD3, COX6C, CPED1, CS, CSPG4, CTSK, CUL7, CXCL12, CXCL13, CYFIP2, DAPK2, DCN, DDR1, DESI1, DHRS4, DLK1, DOCK4, DOCK5, DTD1, DUT, DYNC2H1, EEF1A1, EFEMP1, ELMO2, ELOVL2, EMILIN2, EMP3, ENC1, ENPEP, EVI2B, FABP3, FABP7, FAM120C, FAM20B, FAM89A, FBLN7, FBN1, FCN3, FGF7, FGFR4, FHIP2A, FKBP10, FLNA, FMO1, FOXO1, FST, FSTL1, FXYD6, GALP, GANAB, GFPT2, GHR, GLIS2, GNAS, GOLGA5, GOT2, GPD2, GPSM1, GSTO1, GTF3C5, HCLS1, HSD17B8, HSPA9, HSPB2, HTR6, HYAL2, IARS1, IFT122, IFT57, IGF2, IGF2R, IGFBP6, IGSF1, IL13RA1, IL17A, INPP5B, INPP5F, INS-IGF2, IRAK1, ISYNA1, ITGA9, ITIH4, ITPR1, ITSN2, IYD, KATNB1, KCTD15, KCTD5, KMT5A, KRT19, KRT5, LACTB2, LAMB2, LDHA, LGALS3, LGALS7, LIME1, LOXL2, LPL, LRP10, LUM, LYST, MACROH2A1, MAD2L2, MAFB, MAFG, MAGED1, MAGED2, MAGEL2, MAOB, MAPRE2, MCEE, MDFI, MDH1, MED4, MESP1, MFAP4, MFAP5, MFSD6, MGP, MOCS1, MRPS12, MT-ND1, MT-ND4, MT-ND5, MYH3, MYH6, MYLK, MYMK, NAB2, NCEH1, NCOR2, NDP, NES, NIPSNAP1, NKAIN1, NLN, NMNAT3, NNT, NOS2, NT5DC1, NTRK2, NTRK3, NUP160, NUP58, NUP85, OS9, P4HA3, PACSIN3, PAH, PAX7, PCK2, PCP4, PDIA3, PDP1, PDXK, PEG10, PGD, PHGDH, PHGR1, PIEZO1, PITPNC1, PLA2G10, PLAAT1, PLAGL1, PLAT, POGLUT1, POLA2, POLH, PPA1, PPM1J, PPP1R14C, PPP2R2B, PPTC7, PRC1, PRDX2, PRKD1, PRKG1, PRR15, PRXL2A, PSAT1, PSMB10, PSPH, PTK2B, PTPRJ, PYGM, RAB3A, RAB3IL1, RASGRP3, RECQL4, RHOQ, RNASE4, RNF207, RPL31, S100A2, SAMHD1, SCN1A, SCRN2, SERPING1, SGCE, SGMS1, SGO2, SIT1, SLC1A3, SLC25A19, SLC30A7, SLC35F3, SLC3A2, SLC41A1, SLC44A2, SLC7A1, SLIT2, SLIT3, SMPD3, SNAPC5, SORD, SPARC, SPI1, SPON1, SPRYD4, SRI, SRSF9, ST6GALNAC6, STEAP3, STOM, SULT1A1, SYTL3, TALDO1, TAS1R3, TCF12, THBS3, TIMP1, TIMP2, TJAP1, TMEM160, TMEM216, TNN, TNS2, TNXB, TPBG, TPI1, TRIP6, TSLIG3C, TSPAN33, TSPO, TUBA3E, TUBA4A, UAP1, UBE2QL1, UBE4A, UBXN8, UFC1, UGP2, UVRAG, VCL, VIM, VTI1B, WDR91, WNT2B, XPO5, YAF2, YARS1, YIPF1, ZCRB1, ZDHHC16, ZNF347, ZNHIT1, ZP2
